Gene lists read by software from the paper's tables and supplementary files (Rummagene). Names were converted to human gene symbols, whatever the organism studied; row order is not kept.

Genes (18): ABCB11 ABCC3 ABCG2 CYP1A2 CYP2B6 CYP2C9 CYP2D6 CYP2E1 CYP3A4 CYP7A1 GSTA1 NR1H4 NR1I2 SLC10A1 SLCO1B1 SLCO2B1 TAT UGT1A1
Column: 41598_2018_Article_34421.nxml--Gene

Paper: PMC6208432
